Paper: PMC3268897
Gene lists read by software from the paper's tables and supplementary files (Rummagene). Names were converted to human gene symbols, whatever the organism studied; row order is not kept.

Column: v1.xml-Table_1-Gene
Genes (5): MAP1LC3B, ATG5, BECN1, ULK1, SQSTM1
